Paper: PMC5784859 (part 4 of 4)
Source: Rummagene, which extracts columns of genes from supplementary tables. Genes are given as human symbols even where the study used another organism, and not in the table's order.

Column: NIHMS921103-supplement-supp_table1.xlsx-cd14-featureData_symbol
Caption: expressed genes (logFC > 2, FDR < 0.05) in at least one cell type (**Supplementary Table 1**)
Genes (2091): LPAR6, PRKD2, EXT1, ITGAE, MYOF, GTF2B, DHRS3, CH25H, APOBEC3H, IL36G, TEC, IDO1, LDLRAP1, TPSAB1, PLEKHO1, EMC2, KCNAB2, TRMT2A, SGTB, CLDN23, HAVCR2, ZNF561, AKR1C3, P4HA2, DVL1, BCL2L1, XTBD1, SLC27A3, ADAR, SLC1A5, AIDA, AGPAT3, TGM1, SLC12A9, CRLS1, BCL2L14, XPO6, PMEPA1, FCN1, TSEN54, KLHDC7B, MICU1, HESX1, APOL2, IRF4, DHRS9, CD80, UNC93B1, FBXO6, MPV17L2, C4orf33, GSDMD, MTMR4, BCL2L12, OAS1, MTOR, TRIM38, PGP, DISC1, RIPK2, STX17, OXCT1, FES, SLC38A6, CLTB, MCL1, PREB, PIGB, INTS6L, FGGY, SWSAP1, CREM, TRAM1, WDFY2, TTC38, NT5DC2, CNP, GPR155, ZBTB32, IL2RA, NELL2, TANK, RRBP1, IKBIP, RPS6KB2, PDE4B, FMR1, GCNT1, CATSPER1, KCNK6, CD101, SLAMF7, TAFA2, PET117, FAM114A1, LMO2, NDUFA9, DPAGT1, DNAJA4, ABCD1, UBXN2B, CTNNBL1, TMEM183A, AXL, TMSB10, TMED3, LRP1, PIK3AP1, FMNL3, MSL3, BCL2A1, BLTP3A, COX11, CPEB2, RALB, ETNK1, MICB, TK2, WDR73, AGRN, NFIC, ELP3, TTC39B, WDR75, EIF2AK2, USP18, SLC17A5, ZNF124, TMEM273, TRIM69, XRCC1, BATF3, ORAI3, EIF3A, CNPY2, PANK2, GTF2E2, AKT1S1, CD72, NAB2, SPRED1, PPARG, ARL11, NCLN, SELENOO, CCNA1, UBTD2, FRMD3, CHMP5, CD1C, MIEF1, GNB4, ATP13A3, EBNA1BP2, SPP1, AP5B1, UTP11, SIDT1, TMEM184B, JCHAIN, ECHDC3, PEAK1, ALKBH5, GUF1, CTDSP1, ANKRD42, SWT1, PXDC1, MYCBP, STK32C, RASGEF1B, HEG1, GANC, PRR16, CASTOR1, AHCY, ARHGEF7, AIFM2, TNFRSF10B, UBFD1, ARHGAP17, DNAJA1, SREBF1, NEK6, XRN1, BCL2L13, MCM3AP, SOD2, MYG1, SNX10, PARP8, MCRIP2, PRKAB2, OSGEP, FANCA, ST3GAL5, FOS, MRPL17, SLC2A3, CLEC5A, B4GALT1, ARHGAP18, LGALS8, MX2, USP10, IFI27, SPTLC2, IL24, SLC4A7, ARNT2, ATXN7L1, ADPRM, DENND2D, DDX18, BOLA1, OSM, PHACTR2, ZFHX3, AIM2, LYPD3, FNIP2, POM121, DELE1, INTS1, ITGAV, NDST1, CXCL11, CPM, TMT1B, CKLF, IFI44L, IPO7, SFXN5, DEK, SREBF2, ST6GALNAC4, C3orf38, NELFCD, TASL, MOV10, EDARADD, SPART, HIPK2, ARAP3, PLXND1, SLC22A16, CD200, TBC1D5, MEI1, SLC37A1, TMEM50A, SLC26A6, JAML, PNPLA6, ARL6IP4, USP28, SMYD2, TREX1, DOCK8, KCTD20, GADD45GIP1, PPA1, POMP, TMEM219, TRIM25, GOLIM4, TSLIG3C, TGFBR2, DYSF, TOMM22, RBBP6, SUPV3L1, WDFY1, PARP4, PPP3CC, POLD2, SNTB1, SANBR, BARD1, NCF1, IFIT2, ATG2A, CTSO, CYB5R1, NAA16, IGFLR1, TEP1, SAMTOR, MRPS12, DENND1B, FEM1C, NDUFB9, PHF10, HEY1, VPS51, PELI1, RAB39A, APOL3, LRWD1, TMCO4, SESN2, TLR4, CDC73, NLRC4, CITED2, TFCP2, FAM76B, EIF4EBP1, TXNRD2, JUP, UBAC1, PCTP, REV3L, TPST2, PTGES2, SSB, TNFSF13B, TMEM255A, CDC25B, TMEM14B, SNRNP25, SAP18, TRIM21, GM2A, MAP3K2, FBXO3, ZC3H14, ZBTB43, IFITM3, DHX33, HIVEP3, SIGLEC1, KLHDC4, BTN2A2, ZDHHC18, RUMY4, TAP1, RPL5, DRAM1, IMPA1, ESYT1, BAG4, UBE3C, ETV5, VMO1, CLEC4D, KCNMA1, SEC16A, FADS3, PXN, CEP57L1, SIDT2, TOMM70, TRIM31, ST14, TRIP6, PDCD1LG2, DNAJB4, CCL18, GBP1, MVB12B, CST3, TRAFD1, FHOD1, FGD2, NEK3, BAK1, HPD, MAN2B1, BLZF1, CHRNB1, KAT8, TTC39A, PIK3CG, SLC44A2, RNF213, RAB8A, CERK, PPM1M, BMP2K, PSD4, EXOSC4, KPTN, MASTL, NDUFAF7, MRPL55, CIRSR, AFF1, NMD3, CCNJ, TRIP10, HNRNPLL, ACOX1, TBC1D1, MYL12A, PID1, HDAC1, RTP4, RAB34, KIR3DL2, B4GALT5, IFNB1, DUSP28, BBX, VASP, EPHX1, LACTB, CCL3, RPL17, EDN1, PKD2L1, IL36RN, PDK3, APH1B, AGK, TSC2, IFITM1, VAV2, NOL9, ATOX1, ABI2, TTLL4, XAF1, HLA-A, APOBEC3F, FLYWCH2, GNA12, CDCP1, PSMF1, TTL, IFIT1, RTKN2, RUBCN, LDLRAD3, ST8SIA4, NADK, CUEDC1, HEBP2, ZCCHC3, ECH1, ASPHD2, RABGAP1L, OCEL1, CAMK1, XIAP, GIMAP8, PRR5, PLGRKT, CAMK2D, GPR68, OGFRL1, POLI, BRCA2, SLC41A2, ANKRD39, ERICH1, UQCC5, SLC25A6, COA4, SMPDL3A, APOBEC3B, MAPK3, IFIH1, TRMT1, CD40, SORL1, KLRD1, SGPP1, KCTD9, CDK2, UBE2L6, GNS, KIF9, GAS2L1, CXCL8, HAPLN3, USPL1, AKAP7, MIIP, AHRR, RPL23, PHF11, CXCL6, EIF3D, LY86, JARID2, MS4A4A, C2CD3, MMP14, ACAP3, PRDX4, PSME2, TRIM26, SCML4, SERPINB9, NUP214, MAML3, CTSC, NOD1, FBRSL1, ARRDC3, ZCCHC2, FOLR2, ATXN1, CALCOCO2, ZGLP1, GNA15, IL6, RASSF2, RPS6KC1, DOLK, P2RY1, RUMY2, KDM6A, CD226, INPP1, OTOF, MAP1S, THAP11, HPS5, HLA-C, FBXL8, APOBEC3A, ADPRS, RHBDF2, FABP3, CCR2, MTIF2, LRRC3, BLOC1S3, ATF5, GPR171, MLKL, SMN1, MITF, ZNFX1, FARP2, NAAA, PPP1R14B, TUBA4A, TRPV2, TNFAIP8, TCERG1, HPSE, SDC2, NRIP1, SGSM3, GCH1, ISG20, MEF2A, LGALS9, ANO10, MT1X, GOLGA3, CLEC2D, PDPN, ENPP2, TAGLN, FRAT2, ARHGAP22, ZNF684, TMEM107, IGSF8, SLC66A1, NTAN1, CIAO3, B3GNT2, STOM, MMP19, PPM1K, PLIN2, ASL, FBXO7, DECR1, LILRB1, NUPR1, THUMPD3, P2RX7, CLPB, CD47, PLAAT2, STK24, SHMT2, PMAIP1, CD48, SRPRA, SEH1L, VRK1, VPS13D, GPRIN3, FURIN, UBE2S, SLC30A5, TOR1B, MID1IP1, DNAJC1, NXT2, CNPPD1, MTSS1, C1QB, ARHGDIB, MTX1, PCSK5, RGCC, RNASE2, MERTK, INPP4A, TOR3A, TLE3, DRC12, GNB1L, SEC24A, HLA-E, NUCB1, TCN2, PSEN2, SHLD1, IGF2BP3, RALGAPB, BBS12, HBP1, CCSER2, FPR1, ZNF277, RASGEF1A, SYNJ2BP, LILRA6, TOMM40, PON2, RIMKLB, STAT2, CACNA2D4, HERC5, PPIF, CYP27A1, JAK2, CYB561D2, KIFC3, PARP11, CORO1A, IQGAP2, SIGLEC10, MEFV, TENT5A, CHST15, CLEC2B, APOL4, TENT4A, TFG, SNX15, NEXN, RAB8B, SNAI3, NASP, WTAP, LMO4, PTP4A1, PARP9, SCIMP, HSPA14, CBR3, TNFRSF10A, ATG3, HSP90AA1, PCMTD1, DHX58, CD164, ACTN1, IL27RA, NDUFAB1, TIPE1, RPL39L, AHSA1, CCR5, EPOR, NCOA7, ARFIP2, RFX1, RNF19B, CPED1, CCR1, MED9, MDK, AKR7A2, TMEM60, SLC9A9, ZC3HAV1, TYK2, CLDN15, ST6GALNAC6, MTHFD1L, CYP2S1, SP140L, H2AZ1, MCM7, ID3, FAM111A, SSH2, LCP2, POLR3F, TRIM5, IFT46, AIFM1, LETM1, IL27, PCGF5, SYNE2, LTC4S, C1QA, KCNJ15, MTMR11, SEPHS2, SLC7A11, TRIM56, TTYH2, RBM11, FTSJ3, LPCAT3, BLNK, CHORDC1, TICAM1, NMRAL1, CERS6, OAS2, ACOD1, GNG5, DOCK5, CFLAR, IFI35, STX1A, CKB, CXCL10, CNDP2, FAS, ARID3A, MCOLN1, TMEM14C, RIMOC1, SLC18B1, NFS1, RHBDD2, TNFAIP2, EBP, C1GALT1, AOAH, LPAR1, RIN2, SNN, MCAT, IRF1, DOHH, ID2, STAB1, NIBAN1, SRSF9, PAQR8, CCL3L1, POLM, CASP5, TBC1D7, CATSPERG, SAMSN1, EXOC2, ARMCX2, CMTR1, LRRC25, ANKRD13D, EGLN1, RABGGTA, LDLR, KIAA0930, TMEM259, TMEM134, ABCC3, PARN, ABHD6, OGFR, STOML1, HIP1, C2, GLRX5, SCML1, REXO4, AGPAT1, PRXL2C, DCP1A, SHISAL2A, TSR1, TBXAS1, INSIG1, RIPK1, CLPP, MED25, DAPP1, STAT5A, EHD1, ZNF318, GRK6, BLVRA, ENO3, PLA2G4A, IDO2, TNFSF14, TMEM268, FUT4, MMP9, GPBAR1, INAFM2, CASP1, RABL6, RNF138, XCL2, PHACTR4, CMC2, LAG3, RIN3, ABTB2, NUMB, MTHFD2, GCA, BRWD3, GRIN3A, ALOX5AP, NAALADL1, NDRG3, CYREN, AMPD2, TMTC3, TPST1, NLK, TMEM216, TCEAL9, MPPE1, EIF2B4, FXYD6, PAPSS1, ACSL1, USP15, ADGRE1, MRPS17, LMNB1, GPR141, HAMP, NLRC5, FARP1, CCRL2, TAF4B, HCAR2, CD151, COPRS, ANXA1, CSF2RA, JADE2, TMEM205, IFTAP, GUCY1B1, IL13RA1, HSH2D, RPS6KA5, SNX6, ZNF37A, RRAGC, SGCB, BTN3A1, SNX3, INPP5F, TIMM44, LPIN2, CLMN, PRC1, SLC25A40, IDUA, GART, ARRDC2, ARL5B, GIMAP6, KANSL1L, ZNF511, GZMA, MN1, DCAF5, MAP3K20, FCRLB, RUFY4, RNASE1, MX1, PINK1, CLIC4, HAUS8, RXFP1, PDGFC, MTFR1, QPCT, PRR3, SNX20, SMOX, SLFN12, FCGR1A, SLC11A1, USP42, NAGK, H2BC21, PARL, CCL8, DCBLD1, MTCL2, TLK2, KAT6B, CCDC50, PDE7A, MARCKSL1, PRLR, NUDT5, MNDA, CMKLR1, FFAR2, DGKD, SDHAF1, GOLGA4, IRF2, ANTXR2, MESD, ZDHHC16, NDUFS8, FAM241A, SNX2, RSAD2, EMP1, GPD2, ENDOD1, PTDSS1, SMAD1, CEP15, LMAN2L, CDK10, SAMHD1, GALM, LRRFIP2, ZNF354A, DNAJC21, HACD4, CLIC2, ANXA2R, ATG9A, NACA2, DDB1, ABRAXAS1, PLK3, MOB1B, RAB31, ORC4, NAIP, CBR1, POLR1C, ZMIZ1, GLI4, TXNIP, RPL10A, GAS2L3, SLC15A4, HSPA1A, LNPEP, SRD5A1, SHISA5, GRAMD4, PTGS1, CXorf38, PPARD, MT1E, ISG15, DTYMK, CFAP119, MAEA, THOC6, UEVLD, ANKFY1, SIT1, UBD, SPATS2L, ATG10, ELOVL7, NSMF, FKBP5, ITM2B, SFI1, SERPINF1, CEBPB, HBEGF, CPEB3, PLAU, TCF4, HES4, CD300LB, RPL4, BATF2, DCUN1D5, AQP9, NBN, MATK, SNAPC1, SPN, RNF144A, CDC42EP1, RPL7, EPHB1, INPP5A, IER3, SUN2, GIMAP7, VCPIP1, GPR82, SET, SCLT1, MAP1LC3A, MSR1, EXT2, DAB2, CXCL9, ATP5PB, TESK1, STX11, NMB, THBS1, GRAMD2B, BBC3, TBC1D17, UTRN, NT5C3A, PKN2, LDAF1, RAB3D, NETO2, LANCL2, PHLDA1, APOE, SOWAHC, SPEN, DGLUCY, IFI6, TESC, NAE1, INPPL1, KCTD14, GGH, MIDEAS, FERMT3, ARL6IP6, ERO1A, SLC16A6, SH3BP4, GPX3, SKI, KDM1A, GPR162, GLB1L, IFI27L1, CAPN2, PLEK2, IL1B, ITSN1, DMXL1, RAPH1, GIGYF2, CENPN, EFTUD2, TGIF2, FGL2, ASGR1, PMFBP1, EIF3L, NT5C, CTSZ, TTC9, EHD4, BAZ1A, TTC7B, IKBKE, HYAL2, EGR2, ZNF264, APOL6, KLHL22, RNF114, PLEKHA2, ZNG1B, PNP, CBLN3, AP1B1, BMAL2, PSMB9, TANC2, GOT1, NCEH1, SSBP4, SAC3D1, GLRX, ULK1, SPATA33, FLVCR2, IFI44, NSMCE1, CCL4, IPO5, C1GALT1C1, PSTPIP1, GNG5B, CRTAM, NKAPL, TNS1, WBP1L, GSTM3, TRIM22, CXCL1, CENPB, CCP110, MYCL, ITGAM, DPH5, CDC42EP2, ELMO2, RDH14, EDEM1, RAD9A, FKBP1B, KITLG, PDGFRL, RBM43, UBE2F, KMO, GBP4, PATL2, SLC31A2, APEH, DIPK2A, RAB33A, TGM2, SLC25A39, MYD88, RAB11FIP1, SRGAP2, POLR2D, RAI14, PML, ACSL6, NDUFV3, KDM1B, PSMG3, MAPK13, CXCL13, ME1, CCL22, ZBP1, P2RX4, MAP3K13, DENND1A, IRF7, COL7A1, MCOLN2, ARMCX1, STAT1, PRRG4, MOB3A, VASH1, ATP6V0E2, DCLRE1B, RASSF4, IFT88, UBXN2A, H2BC11, LGALS2, RAD54L2, DCK, AGO1, PORCN, OAS3, TNFSF10, SLC38A5, SLC16A10, ZNG1F, IMPA2, PRF1, MOB3C, DDX56, PPIP5K2, RPGR, ITGAL, CKS1B, POMGNT2, NOA1, CKAP4, HSP90AB1, IGF2BP2, LILRB2, GCNT2, ZFYVE26, TMEM123, CSRNP1, SIGLEC9, SCARB2, MRE11, PTRH1, EXOSC9, BCS1L, SOCS1, TOM1L2, MCM6, BASP1, USP25, STAT3, PCBD1, ERCC1, NINJ1, KLHL2, VAMP5, ADAMDEC1, PDE4A, FAM8A1, RNF144B, S100A2, ATXN7, PSAT1, DOK3, ANKH, ANKRD22, RTCB, TAGAP, SCPEP1, EML3, ARIH1, ARL8B, CHST12, HDGF, DDIT3, VCAN, TMEM62, STAP1, IRF8, CHD3, CTSL, DDX60, MET, SYVN1, THBD, KCTD17, HERPUD2, HENMT1, NAA20, RIGI, DHRSX, PRKX, DAZAP1, PMM2, ATP13A1, CCL1, PF4, CHRNE, SCAPER, CSF1R, TNFSF8, PMP22, RUBCNL, TRANK1, SLC24A4, SLAMF8, H4C8, HIVEP2, MRPL52, KARS1, PTGER2, SHFL, PKIB, WRAP53, CASP8, PRPS2, IL1RN, UMPS, KAT2B, ADA2, NUB1, PREX1, TPMT, HIRA, FYTTD1, IFIT5, CEBPD, GPX7, FAM43A, KIAA1958, TNK2, WDR41, ARHGEF11, IFITM2, OASL, ZNF428, FAABTP, BMPR2, SNAI1, RNF19A, TUBB2A, CCL2, TRABD2A, MAT2B, RNASEL, MLXIP, MAN1A1, STK35, GMDS, TMEM70, SAMD9L, PLD2, EIF4E3, SCO2, ATF3, BST2, HEXD, CD86, BTN3A3, TOP2B, IL18R1, SSH1, CNTRL, FOXN2, HELB, RUNX2, ENOSF1, C1QC, GPR180, CASP4, ZFAND1, PRKACA, TMEM106B, TGFBR1, ELF1, RAB9A, NAA10, UBXN7, NUTF2, CPAP, ZNF107, RGL4, ARHGAP27, ATP2B1, ZNF480, CCDC71L, GAPVD1, PIKFYVE, ABHD8, GBP3, SKIC3, RBCK1, CGAS, GBP5, UBALD1, ABHD2, SERINC2, TDRD7, SP110, ATPSCKMT, DAGLB, COLGALT1, MSMO1, GAS6, METTL22, TYMP, RPP25, VAV1, PIM3, SERPING1, LINS1, SLC20A2, ALPK1, KIF23, LILRB4, EPSTI1, RAB4A, MIA3, BAD, AK4, NEDD1, SP140, KBTBD2, L3HYPDH, PLBD1, TFDP2, ELMOD2, TLR7, ENG, PILRA, KANK1, GAPT, NUBP2, TMEM229B, LTA4H, DGAT2, TMEM220, NHSL3, ACOT9, A1BG, NAA25, PIK3CB, ARHGEF3, BRAT1, SDSL, CTNND1, SECTM1, NR4A3, TFPI, CD83, SLC26A2, KIAA0319L, ANKRD37, LILRA3, CDA, FARS2, SLC25A24, TAX1BP3, PTGFRN, TOMM5, YIF1A, DNAAF1, DYM, LILRA5, ADPRH, PLCB1, METTL17, GTPBP2, ASRGL1, BAG1, MXD1, IGFBP7, GON7, TRADD, ATP1B1, NID1, DRAP1, RALGAPA1, CASP10, GSTK1, ATP6V1H, FZD2, NAGPA, ZNHIT1, RERE, CEBPA, TNFSF18, TMEM126B, ZFYVE28, AHI1, RPS6KA4, PDGFB, CLEC4A, LY6E, CHI3L2, CUL4B, NRP1, YEATS2, ODF2L, VDR, KIAA0040, SMIM14, WASL, OPTN, CFD, STK38L, YWHAQ, IRGQ, GLTP, HAUS7, PAM, MARCKS, C1orf162, CR1L, HS3ST1, TIPIN, CXXC5, HERC6, BRPF3, CD38, GJB2, ITGB2, MSRB1, NDUFAF2, INPP5D, KLHDC3, H2BC5, LYN, FIG4, EPHB2, IFT74, HINT3, CYP19A1, HTRA1, TENT4B, CAST, SH3GL1, MT2A, IL1A, PRMT2IP, H2AC6, ZNF780A, YPEL3, MTMR1, CCL7, AMOTL2, CKAP5, SLC25A33, IL10RA, DTX3L, TMX2, ANKIB1, SIGLEC7, TCOF1, UBE2M, FBXO48, DUS2, SLC25A5, NUDT16L1, MON2, NIBAN2, CREG1, RBP7, UQCC3, SMARCA4, EEPD1, DEF8, NEDD9, GTF3C2, YME1L1, CD2AP, RBM4B, RAD51B, SETMAR, KAT2A, SAMD9, RPL6, RMI2, ACTA2, H3C4, BRIP1, IL15RA, STX18, RASGRP3, EVI5, GLOD4, ZNF331, TM6SF1, MRPL32, NUDCD1, CD163, RGS12, ICAM2, VEGFA, ENGASE, ZDHHC7, FOXJ2, PSMA4, RUMY1, PLSCR1, ZRSR2, TCAF1, OSBPL1A, SMYD4, FARSA, DUSP5, SLC25A11, TMEM237, METAP1, S100A8, ENTREP3, NDC80, CD1D, TIFA, LMNB2, PTGS2, ERBIN, ALKBH6, PROC, IL3RA, DIPK1A, ZNF576, ZNF366, RBM7, SMCHD1, CALCRL, ZSWIM7, GPR160, LIMD1, RPS6KA1, PLAUR, TIFAB, CNTLN, HSPA1B, TIMM13, WARS1, RHEBL1, HDGFL3, VSTM1, PIGP, EIF4B, BCCIP, MS4A7, SLC43A2, CIZ1, C21orf91, KIF22, UBE2D1, RANGRF, P2RY11, APOBEC3G, IL4I1, MCTP1, DSTYK, CACNA1A, CD93, CEP170, PHTF2, DNAJB5, GID4, ZNF836, CCL20, JDP2, GIMAP5, SLC25A28, NHLRC3, PSMA2, TBCD, FAM177A1, ZBED11, OLIG2, PGAP1, TRMT61B, TFDP1, CYTH1, MAP2K6, COX10, RNF25, POMZP3, DROSHA, ZNRF2, FADS1, SCRN3, QSOX1, BMS1, IRF2BPL, PARP10, NLRP12, ADRB2, SURF6, CLEC12A, CUL1, PRKDC, TNFRSF12A, FLNB, RAPGEF2, LPCAT2, VPS26B, FCGR3B, TRIB1, HSPB1, MKKS, CPA6, SP100, NF2, SIGLEC14, TOR2A, MCCC1, MOAP1, PI4K2A, ESYT2, ILF3, PA2G4, IRF5, PLXDC2, EXO5, NECAP2, TRPC4AP, TMEM167A, LGALS3BP, RNF168, SNX16, GNL1, PXK, L2HGDH, HRAS, DYNLT1, ASCL2, SDS, PARP14, MTM1, PI4K2B, NT5C3B, SRGAP1, ACBD6, NACC1, POM121C, ITGB7, KPNB1, RANBP2, MT1F, FCHO1, TMEM106A, NCOA2, ICOS, CA1, PTPRA, SAMD4A, EIF4E, NFE2L3, DNAJC30, USP11, TWF2, SLC49A4, ZNF628, RABGGTB, EPB41L3, SIVA1, OSBPL9, SLC39A3, ITGB1, PLAC8, RP2, FOSL1, TMEM45B, PRPF31, EXOC6, PTPA, TMX1, MOB1A, PLAAT3, PTPRO, TEPSIN, C1orf21, TRIM14, PNPT1, GIMAP2, ZNF593, IL1R1, TRMT6, RICTOR, BLTP1, PAX5, SEMA4A, DNAJC10, SELENOI, ETV7, TMEM63A, IVNS1ABP, IL19, N4BP1, PAX8, XCL1, NISCH, RPAP3, PHLDB3, GADD45B, DPYSL2, GBP7, TUBGCP2, POLD4, LSS, MIER1, ARHGAP25, INHBA, PAPSS2, PLOD1, FGFRL1, TAP2, GALNT1, TAF1B, ARL8A, HCST, ZC3H12C, FSCN1, RCSD1, TRIM8, PLD4, DDX60L, C4orf36, CXCL3, DHX32, SERPINE1, CASP7, DPP3, NT5C2, MR1, PARK7, CCDC69, ATP23, CDK5, PCMT1, RCN2, ITGA4, APOL1, XPA, MGLL, S100A13, CCDC6, CD14, DNAH17, TMEM140, CD274, TARBP1, CCDC186, CFB, CCNYL1, RFX5, ASB6, SELL, PABIR3, RUSC1, HCAR3, RAB38, DNAJC15, DENND6B, SIRAL1, APOBEC3C, UVRAG, BCAT1, LYSMD2, N4BP2L1, NLN, IFIT3, H3-5, TADA2B, PNPLA2, GIMAP4, PRAM1, WLS, SCIN, MTMR3, CYRIA, DUSP23, RHOBTB3, NAPA, ATL3, GADD45G, EGR1, TUBA1A, LAP3, GPBP1, NRP2, TRH, MMP2, SFT2D2, LRP10, TJP2, SEC24B, HACL1, HDX, MAP2K7, EVL, NMI, KLF6, MGA, DENND11, TKT, PABPC4, TIA1, LAMP3, ZNF496, PLEKHF2, ZNF846, TNFAIP6, CCNB1IP1, C17orf67, GFUS, SPOUT1, KCNJ2, CA6, SH3BP5, DDR1, ACTR1B, RPAIN, BCL7C, CASP3, RSPH9, ADK, APOC1, GK5, MYLIP, RRAS, MAZ, PPP5C, GOLM1, PRKCE, SCAMP4, NOTCH1, GBP2, PTGER4, GUCY1A1, WIPF1, SH3GLB1, IL15, HNRNPA1, CDKN2C, BMF, SMAD7, LRRCC1, CALHM6, G0S2, RCOR1, PSMB8, STX6, ST6GAL1, TXN, UPK3A, GLIPR2, SERPINB1, OPA3, BCL9L, MEF2D, VSIG10L, PROCR, ECHDC1, P2RY6, STIMATE, PUSL1, HTRA2, TACSTD2, ENO1, SAT1, APPL1, CDS2, SLC33A1, IFT27, INKA1, KCNN4, MTFP1, KIAA1586, PDK4, DEFB1, IGSF6, YARS1, ADORA2B, TSPAN13, SAT2, RBMS2, HDGFL2, TINF2, ADAM19, DIAPH2, KIF3B, PARP15, GMPR, CDK17, TK1, TFEC, PCCB, LYPLAL1, C3AR1, PITPNM1, RBMX, LOXL3, UBE2Z, HELZ2, HIVEP1, MAX, TNFRSF21, DTWD1, EIF3B, PARP12, ERF, RGL1, TIMM21, ZNG1E, BAALC, CCL13, NDUFA10, ZW10, CCR7, TRIB3, CYTH4, SPSB1, IFI16, RACGAP1, NECTIN2, CST6, IFNG, EXOC3L1, FAM135A, AAMDC, RFX2, ZNG1A, SOX4, SSTR2, CALM1, PRMT1, MS4A6A, KDM6B, SLC35E1, RAB3GAP1, CCS, ATP10A, KCNE5, UBA7, ABITRAM, CXCL5, ARRB1, PRPF3, LMTK1, SASH1, CD69, ZNF580, MTNAP1, PLAA, SLFN5, MGST2, GGT1, ABI1, FCAR, CTSS, UBE4A, PATL1, TXNDC16, ERAP2, ENTPD5, ARLN, ARAP2, CREBRF, H3-3B, NCBP3, TSC1, HLA-F, DLAT, TAPBP, TRIB2, DERL1, MFN1, HK2, MCEMP1, DOCK2, ZNF790, ELOVL3, GEM, SLC35A5, TRIM58, CMPK2, GLIPR1, RBM14, CENPW, RBMS1, ZBED6, CYSTM1, CAPN15, NCOR2, FRY, MYO1C, PLEKHN1, IPCEF1, GLIS3, NARS1, KAT7, PLEK, LAGE3, C1orf35, IGFBP4, SORT1, TRIM36, RPTOR, UBP1, HNMT, A4GALT, PLAAT4, C9orf72, PHB2, CD79B, GTPBP1, MRPS2, PPP2R2A, DLEU7, CARD16, WASHC2C, RUFY3, CAVIN3, SRI, ARHGAP11B, PANX1, FAR2, ATP5MC1, MMAA, MYCBP2, RAB20, CD4, CD9, ANXA4, F5, PRMT5, HSD17B4, TTC3, CEP63, RGS2
